Source: Rummagene, which extracts columns of genes from supplementary tables. Genes are given as human symbols even where the study used another organism, and not in the table's order.

Genes (27): BAK1, BAX, CASP1, CASP3, CASP4, CASP5, CHMP2A, CHMP2B, CHMP3, CHMP4A, CHMP4B, CHMP4C, CHMP6, CHMP7, CYCS, ELANE, GSDMD, GSDME, GZMB, HMGB1, IL18, IL1A, IL1B, IRF1, IRF2, TP53, TP63
Column: Table7.XLSX-uniCox-id; Table1.XLSX-HR-Unnamed_0; Table1.XLSX-P-value-Unnamed_0
Caption: Click here for additional data file

Genes (12): DNMT1, HDAC1, HDAC10, HDAC11, HDAC2, HDAC3, HDAC4, HDAC5, HDAC6, HDAC7, HDAC8, HDAC9
Column: Table4.XLSX-Table_4-1-id
Caption: Click here for additional data file

Genes (7): SIRT1, SIRT2, SIRT3, SIRT4, SIRT5, SIRT6, SIRT7
Column: Table4.XLSX-Table_4-2-id
Caption: Click here for additional data file

Genes (15): AKT1, BRAF, CCND1, CTNNB1, EGFR, HRAS, KRAS, MTOR, MYC, PIK3CA, PTEN, STAT3, TP53, VEGFA, VHL
Column: Table4.XLSX-Table_4-3-id
Caption: Click here for additional data file

Paper: PMC9252305
